Source: Rummagene, which extracts columns of genes from supplementary tables. Genes are given as human symbols even where the study used another organism, and not in the table's order.

Genes (8): FUT6, ALDH3B1, ADH7, CYP3A4, HLCS, MGST2, GABRP, GABRG2
Column: KCAM_15_1935407.nxml--Genes
Caption: miR-504-5p involving, in addition to the GALNT genes family, the POC1B gene (Figure 12, **Table 6**)  Targeted pathways in T98G glioblastoma cancer cell line. List of significantly targeted molecular pathways with genes involvedPOC1B-GALNT4, GALNT4, GALNT8GALNT14, GALNT10ADH4, CYP3A4ADH7CYP3A4GSTO2, ADH1B, CYP2B6GSTM4, ALDH3B2MGST2GST02, ADH1B, CYP2B6FUT6HLCSALDH3B1GABRPGABRG2

Paper: PMC8224203
